Paper: PMC6688220
Source: Rummagene, which extracts columns of genes from supplementary tables. Genes are given as human symbols even where the study used another organism, and not in the table's order.

Column: 13287_2019_1366_MOESM3_ESM.docx-0-cytokines_1
Caption: soluble factors from hAMSCs. To identify the cytokines secreted by hAMSCs that may activate PI**3**  Table S1. Antibody array assay for determining secretions of the cytokines from hAMSCs. (DOCX 16 kb)
Genes (20): FGF7 ADAM9 CTLA4 RBP4 MMP3 CD48 ADAMTS13 MMP2 TFPI IL17F ANGPT1 LRIG3 MMP10 MIF ENO2 FAP IL11 IGFBP4 MUC16 BCAM
